Paper: PMC5287226
Gene lists read by software from the paper's tables and supplementary files (Rummagene). Names were converted to human gene symbols, whatever the organism studied; row order is not kept.

Column: supp_gr.202028.115_Supplemental_Table_S1-S7.docx-4-TF
Caption: Supplemental Material
Genes (12): KLF4, MYC, RELA, SMAD2, SMAD3, SNAI1, SNAI2, SOX2, TWIST1, YAP1, ZEB1, ZEB2

Column: supp_gr.202028.115_Supplemental_Table_S1-S7.docx-6-Shape_correlated_gene
Caption: Supplemental Material
Genes (16): ANTKMT, ARHGEF7, DEPDC1, GAK, HMGA2, LMNA, MAP2K6, NARF, NHERF1, ODC1, PLXNA1, PTK2, RAD9A, SCG2, TNS3, TRIO
